Paper: PMC9630653
Source: Rummagene, which extracts columns of genes from supplementary tables. Genes are given as human symbols even where the study used another organism, and not in the table's order.

Column: Table_1.xlsx-Sheet2-Immune-related_genes
Caption: Click here for additional data file
Genes (1375): HLA-DOB, CXCL14, NMB, HFE, PLXNC1, FSHB, LYZ, BPIFB2, PGLYRP3, IL1RAP, CXCR4, NR1H4, ZC3HAV1L, PTPN11, PPARA, HLA-DPA1, ADIPOQ, CMTM4, GDF3, BMP4, CGB7, APOBEC3F, AVPR1A, ANGPT4, FGF10, TNFRSF12A, PSMD10, AQP9, PTGDS, PDGFA, ORM1, APOM, INHA, CXCL12, TRIM22, KIR2DL1, TNFSF9, ANGPTL5, LGR5, FCGR2B, COLEC10, NFKB1, IL7R, DEFB116, PLTP, NR2C1, IL12B, CNTFR, FGFR4, AKT2, CCL24, IFNB1, TOR2A, LCN10, INS-IGF2, ITK, RHOA, S100A7, AVPR1B, LCN2, ACVR1C, LEP, NCR1, SRC, LCP2, GPHB5, PSMD11, ADIPOR1, TNFSF15, IL2, SKIC2, SYK, PLAAT4, SERPINA3, RBP1, KIR2DS5, BPI, PTHLH, DEFB131B, GNRH2, KNG1, IL25, TLR1, AKT1, TNFRSF9, S100A11, AKT3, CCL16, HTR1A, R3HDML, TMSB15B, ROBO3, RBP5, TEK, PSMD8, HLA-DMB, PTH1R, TNFRSF18, DLL4, CSF3, DEFB115, PPP3CB, TNFSF8, BPHL, PPP3CA, RNASE3, OPRL1, IL32, LCN12, GRK2, MET, CARD11, C5, DEFB1, PRTN3, HMOX1, LEFTY2, MR1, NRG4, CALCA, RELA, NOS1, DEFB126, FGF7, PSMC2, KIR3DL3, TXK, INSL3, OPRD1, GDF9, THPO, PDIA3, GDF7, PROK1, TIE1, SHC3, MC3R, ARG2, CCL27, PI3, NR1H2, GLP1R, BRD8, GCGR, TNFRSF1B, SCTR, BST2, TNFRSF1A, RXFP2, BMP5, INHBC, FCN2, IFNA14, CD1B, LTBR, CCL28, CXCR2, IGK, ACVR2B, IFNA5, PML, S100A14, IL13, TAC1, C5AR2, STAT1, PDGFB, NFATC3, CCL5, SP1, CSH1, SEMA3E, NPPB, CYSLTR1, SEMA6C, PDGFRA, DMBT1, REG1A, NTF3, FLT3LG, PIK3R2, CRIPTO, PRF1, CCL14, APOD, RSAD2, CMTM5, SEMA5B, KIR3DL1, PROCR, CCL2, APOBEC3G, ECPAS, TRPC4AP, FGF6, HLA-DPB1, RLN2, PTGER1, IL2RB, CD209, GCG, BMP15, ARRB1, TACR1, LTB4R, JUND, AZGP1, RABEP2, NEDD4, ANGPTL6, CTLA4, LMBR1L, NR2C2, PGF, CRIM1, FGF22, ANOS1, IFNA21, IFNA4, IL36A, APOBEC3C, HMGB1, IL3RA, ESRRG, CSF2, LCN1, IL22RA1, FABP6, ACKR2, CANX, DEFB4A, ABCC4, CD22, TNFRSF4, CRABP2, PTK2B, RAC3, PTGDR, TUBB3, CYBB, CD40LG, TNFSF4, PDCD1, PTPRC, CHP2, VCAM1, CSF2RB, PRDX2, SDC4, EGF, STING1, INHBB, RXFP3, GHR, OSGIN1, NFYA, IL17A, IL1R1, TRAF3, PRKCQ, PMP2, IL17F, HTR3C, PSMD5, IL20RA, KIR2DS4, IFNE, INHBA, NMBR, RABEP1, CCL17, IFNA8, IFNAR1, GAST, SST, DEFB130A, PSMD1, FIGNL2, HLA-DOA, FCGR3B, RBP7, NFKBIA, IFITM1, PSPN, UBXN1, DEFB104B, MANF, ISG15, UCN3, TAFA3, CSRP1, IL24, IREB2, LALBA, GREM1, GLP2R, BTC, PTK2, LTF, CGA, CDH1, AIMP1, TNFSF11, PTH2R, CETP, ACVR2A, TNFSF13B, TNFRSF19, DEFB128, IL23A, NR2F1, RNASE7, CXCR5, OSTN, CXCL10, LHCGR, CD320, CD8A, SLC10A2, FASLG, CXCR1, HTN1, LCN8, DEFB121, DEFB105A, CSF1, CALCB, EGFR, TAP1, IFI30, BMP8A, MX1, NPR3, TNFRSF11A, GPHA2, FPR2, TNFSF10, NR3C1, NR2F2, FGFR2, IFNGR1, LEFTY1, PPP3CC, NUDT6, SAA1, IL20, CSHL1, IFIH1, NOX3, NR0B1, SHC4, IL17RD, MUC5AC, IL34, MAPK1, PTGS2, ELANE, SDC3, KDR, SDC1, FABP7, PTPN6, TNFRSF21, PDGFD, TXLNA, CD1E, HSPA6, MC2R, FABP12, LHB, S100B, OXTR, CER1, TNFRSF11B, DEFB129, PGLYRP1, NAMPT, KRAS, TNFRSF10B, NDRG1, HRG, IL13RA2, GPR32, DEFB103A, CRP, TKFC, IL1RN, CXCR6, RFX5, PPARG, CLEC4M, CCR8, FGF13, OBP2A, CDNF, TNFRSF10C, PTGER2, INSL4, NGF, MAPK3, ADA2, CRLF2, IL12RB1, UCN, DES, UCN2, IL4R, HNF4G, BMP7, DEFB106A, PLAUR, NFAT5, AMELX, KITLG, SLIT1, CCL3L3, IL36RN, GH2, FCGR3A, FGF17, PDYN, MIA, MPL, VEGFB, RXRG, SECTM1, NCK1, ESR2, IL9R, FGFR1, NR1D2, NR2F6, RAET1L, DEFB103B, HGF, REG3G, MASP2, FCER1G, BACH2, CD48, EIF2AK2, PAK2, PIK3R1, S100A7A, IL2RA, SERPIND1, XCL1, ADCYAP1R1, CXCL17, PAEP, IFNA13, IL18R1, PDK1, BPIFB4, TYMP, PGC, SCG2, FGA, LRP1, PSMD13, OLR1, JAG2, FGFRL1, ADIPOR2, CCN2, LTBP2, IL15, ESRRB, NRP2, NR2E3, XCR1, GIPR, EPPIN, IL16, BMP8B, TNFSF13, IL17RE, NOX4, PRKCG, RIGI, CXCL16, CMTM8, KCNH2, FLT4, DEFB119, RAC1, S100G, HLA-DQA2, MAP2K1, GNRHR, RASGRP3, DKK1, TGFB2, LOC102724971, LTB, PSMD14, GALR2, CHIT1, CBLC, CBL, CDC42, CRIPTO3, BMP6, SEMA4G, FGF20, IL36G, DCD, PSMD6, PAK4, COLEC12, SDC2, CD14, HSPA1L, CCR6, TNFSF12, TSLP, ACKR3, IL17C, DEFB113, IFNL1, FGF3, GPR17, TAFA4, PLXNB3, IFNA6, CDK4, JAK1, IGF1R, ERAP2, IL3, AZU1, LILRB3, ELN, NFATC4, CSH2, ICAM2, BDNF, BMPR1A, KLRC3, SEMG1, NLRX1, GH1, ACTA1, LTBP3, EPO, SAA2, INS, MC1R, ANGPTL3, IL21, RXFP1, ANGPT1, CALR, IL17RB, CCL26, SFTPA1, CXCL1, OGFR, ITGAL, FAM3B, GUCA2A, NPR1, TPT1, CCL11, GPER1, HJV, TLR7, TMSB4X, LACRT, IL21R, BPIFC, SYTL1, DEFB106B, C8G, OSM, PPY, FAM3D, VEGFA, PSME2, GNLY, ACKR4, ERAP1, RFXAP, CCL13, IRF7, GNRH1, TGFB3, IFNG, CD19, BPIFB3, GDF5, IAPP, CD86, IFNLR1, PF4V1, IL31RA, LTA, PAK5, TNFRSF10A, MMP9, TGFBR2, PGRMC2, C3AR1, IGL, NTF4, WFIKKN1, IKBKE, BCL3, MLN, NFKBIE, ECD, VIM, ANGPTL4, CHGB, CD247, ALB, IGF2R, APOH, LBP, TAPBP, PYY, ADRB2, SCT, IFNA17, NPY, CRLF1, HSPA4, IL18, HNF4A, KLRK1, NGFR, HLA-F, MSR1, LTBP4, S100A1, PLXND1, PPP3R1, FCGRT, PSMB8, THBS1, RFXANK, SOD1, TNFSF14, PROK2, QRFP, FABP4, NR4A3, HLA-DRB1, PSMD7, GMFB, AMH, PDGFRL, CCL25, DEFB107B, TSHB, TAFA5, SEMA7A, ACTG1, ZYX, LCK, CCL21, AGTR2, MAVS, PTGDR2, S100Z, SEMA3D, SORT1, AR, MTNR1A, VIPR2, PTAFR, MAPT, GKN1, FGF5, ANGPTL1, CSK, RLN3, FGF23, CMTM1, CD70, BMPR2, DEFA4, LIF, TAFA1, INPP5D, HTN3, SEM1, MAP2K2, DDX17, HRAS, PSMD4, TGFB1, EDN1, EDN3, IRF5, CMTM2, HLA-B, MUC4, PRKCA, NR1H3, BPIFA2, RXRB, RORC, ADM2, PTX3, LCN15, IL17RC, PLXNA3, INHBE, HLA-E, ENDOU, CXCL5, PIK3R3, CGB8, DEFA5, HTR3D, CCL3, DUOX2, VAV3, KLRC1, MARCO, TFRC, DEFA1B, RARA, GDF11, IL7, PLXNB1, EDNRB, SEMA3G, MALT1, IL17D, TRIM27, NRG1, OBP2B, NEO1, DEFB132, CGB5, PRLR, PIK3R5, NFATC2, JAG1, PPBP, HBEGF, HSPA8, PSME1, FABP9, AHNAK, SEMA6B, GALP, CCL15, KIR2DS3, DEFB108B, NR6A1, DEFB134, TLR8, PSME3, RARB, A2M, CD79A, LANCL1, PPP3R2, CXCL3, IL6, SSTR5, IFNA7, SSTR1, IRF1, PLXNB2, NR1I2, PCSK2, PSMC1, PAK3, TNFSF18, MMP12, NFKBIZ, TGFBR3, NOD2, MAP3K14, TMSB15A, IFNK, THRB, CYLD, CXCL9, CHUK, ANGPTL7, EPOR, APLNR, CMTM7, SEMA3F, CKLF, CRH, FGF2, FYN, HDGFL3, IFNL3, ACVR1B, NPPC, PLCG1, NCR3, CTSG, S100A2, CD1C, IL36B, CNTF, AGER, PIK3CG, SHC2, INSR, NR3C2, CSPG5, CCL23, FGF4, ANGPTL2, DEFB136, TBK1, PI15, ESM1, SEMA5A, APLN, ZC3HAV1, CORT, IL1R2, IL22, TYROBP, VIPR1, CCR1, PGLYRP4, CALCRL, GBP2, JAK2, B2M, SLC22A17, PROC, SEMA6A, LYN, TGFBR1, MAPK8, FGF19, THRA, LECT2, PRDX1, IL27, CCR3, KLKB1, SPAG11A, EDNRA, DCK, DEFA1, CASP3, GDNF, RELB, ISG20, CYSLTR2, S100A10, CXCL13, OGN, BPIFB6, S100A9, GDF10, BMP10, CCK, IFNA2, HLA-DQA1, ESRRA, NCOR2, IL19, SEMA4D, GRAP2, SHC1, KIR2DS1, PCSK1, CXCL6, DAXX, FAS, PRLHR, RXRA, CLCF1, MX2, TLR3, GZMB, CALCR, SOS1, PRLH, PSMC4, VTN, GHRL, RBP4, KIR2DL5A, LRSAM1, IL18RAP, FGF11, HLA-DRA, APOBEC3A, GIP, S1PR1, TFR2, FGF8, RBP2, NDP, DEFB104A, PIK3CB, HDAC1, CCL22, TSHR, RORA, LGR6, TRH, CMKLR1, GHSR, CBLB, STAB2, TCF7L2, NFKBIB, CCL3L1, FAM3C, AMHR2, HSP90AA1, CTSL, VGF, NR5A1, NR4A2, UTS2, S100P, GDF1, SSTR2, KLRC4, SLURP1, MDK, IL27RA, MSTN, MAP3K8, ADRM1, CGB3, NRAS, ICAM1, CREB1, F2RL1, RAF1, CTSS, CCRL2, C3, CTSE, BMP3, GDF6, CD28, PSMD3, UNC93B1, CXCL11, VDR, PTH2, NR1D1, AVPR2, CMTM3, RETN, VAV2, IL17RA, DEFB4B, C5AR1, HTR3B, ORM2, VAV1, HSPA5, SEMA4C, MICB, IKBKB, NRG2, DEFB114, IL6R, CD3D, AREG, RAET1E, NODAL, DEFB123, DEFB131A, DHX58, IL2RG, SOS2, LCN9, FLT1, CCR9, CRHR2, NOX1, WNT5A, ULBP1, PF4, IDO1, PPP4C, PLSCR1, BMPR1B, HLA-C, GPR33, F2R, CXCR3, FOS, IL12A, GAL, CLDN4, MYDGF, SEPTIN7, OXT, AGRP, BIRC5, NPFF, CAT, UBR1, PLXNA4, ITGAV, TLR4, PAK1, KIR3DL2, CRABP1, DEFB110, BCL10, BPIFB1, CST4, CSF1R, GHRHR, ELAVL1, SPINK5, FGF1, S100A12, CX3CL1, DEFB107A, NRG3, NR2E1, ADM, PLAU, DEFB124, SLC11A1, BLNK, IL9, LEAP2, ADRB1, IFNA10, LGR4, HDGF, OASL, CCL20, PDGFRB, SEMA4A, OSMR, TNFRSF25, TAPBPL, IL4, RAET1G, LGMN, TRHR, ACO1, ESR1, PTH, TNF, CCL18, SPP1, IFNA1, IGH, CX3CR1, TINAGL1, PPARD, LCN6, TGFA, MLNR, S100A3, TNFRSF13B, BPIFA1, BMP2, NOS2, CGB1, ROBO1, GNAI1, IL20RB, CRLF3, IL23R, IFNGR2, FLT3, PDF, IL10RB, CD3E, HCK, NOD1, TMSB4Y, SEMA3C, PSMC6, IRF9, GDF2, PGR, LPA, OPRK1, MBL2, IL17B, HSP90AB1, TNFRSF14, RNASEL, KLRD1, CMTM6, TEC, ICOS, HLA-DRB5, POMC, TNFRSF10D, CXCL2, LIMS1, LOC102723407, IL11RA, HLA-DQB1, DEFA3, TLR2, SEMA4B, FGF21, GRB2, LEPR, TCHHL1, SOCS3, XCL2, OAS1, IL26, CD244, S100A8, ISG20L2, TMSB10, EPGN, CCL4L1, ZAP70, CR2, NENF, GALR3, SLC40A1, CCR5, NPPA, S100A6, UTS2B, PAK6, RLN1, FGR, CGB2, KIR2DL3, CCR4, RAC2, CHGA, RARG, IL37, HLA-A, HLA-DRB4, IL38, PDGFC, TPM2, TANK, ARAF, CD3G, RASGRP1, PIK3CA, BMP1, ILK, S100A13, IL12RB2, PPIA, NFYC, IFNA16, GPI, CAMP, CCL4, PIK3CD, IL15RA, CCN1, IL10RA, CCR7, GMFG, VIP, PSMD2, TNFAIP3, PSMC5, IL22RA2, UMODL1, PRKCB, DEFA6, FABP3, HSPA1A, TNFRSF8, HTR3A, CCL1, PNOC, SPAG11B, STC1, CTF1, EDN2, SEMA4F, TNFRSF6B, PGLYRP2, SH2D1A, TAFA2, PLXNA2, GSK3B, FGF12, HSPA2, CCL4L2, NRTN, FSHR, PDIA2, EED, LIFR, SH3BP2, KIR2DL2, S1PR2, HSPA1B, SFTPA2, CTSB, DEFB125, FGFR3, CIITA, FGF9, LMBR1, NR4A1, SFTPD, CLEC11A, ULBP2, PENK, CD8B, IKBKG, MICA, TAP2, PLXNA1, NFATC1, CD79B, CD81, GRN, ACKR1, CRHR1, CCL8, AVP, SH2D1B, TNC, IL6ST, VEGFC, CCN3, VEGFD, EBI3, HTR3E, LCNL1, BECN1, SCGB3A1, IL33R, TRIM5, STAT3, LTBP1, ARTN, SLPI, IL5RA, MIF, NTS, ACVRL1, TK2, FGF18, PMCH, FABP2, SEMG2, PTGER3, CD1A, CCR10, NRP1, APOBEC3H, CD4, GREM2, OPRM1, PRL, INSL5, DUOX1, MC4R, IL11, DEFB127, AMBN, S100A5, NCK2, CSF3R, AEN, BTK, IGF1, PLCG2, GDF15, AGTR1, MAPK14, GHRH, TNFRSF13C, DEFB112, PTN, DEFB118, FPR1, DEFB135, S100A16, IL13RA1, MASP1, STC2, CMA1, EREG, FGF16, CHP1, MTNR1B, SEMA3B, NR5A2, IFNW1, CSF2RA, SOCS1, GFAP, CD40, WFDC2, IL1B, FURIN, AGT, RETNLB, FGF14, LTB4R2, IL33, ITGB2, BRAF, HLA-DMA, IL1A, NFYB, CD72, TNFRSF17, ENG, TMPRSS6, SBDS, IFNL2, SLC29A3, NCR2, MCHR1, CD1D, IRF3, CCL7, CELA1, IGF2, TYK2, CCL19, DEFB105B, IL5, KL, CXCL8, HAMP, ULBP3, BID, KLRC2, ANXA6, MPO, HCST, ADAR, NR0B2, HLA-DRB3, LAT, MCHR2, DEFB130B, SEMA3A, SEMA6D, GRP, CD74, FABP5, JUN, KIR2DL4, NR1I3, INSL6, RNASE2, IL36R, SLIT2, HLA-G, PLA2G2A, CACYBP, AP3B1, BPIFA3, RORB, PTGER4, TG, PSMC3, IFNAR2, NOX5, IL10, PTGFR, IL31, ROBO2
